Paper: PMC11724314
Source: Rummagene, which extracts columns of genes from supplementary tables. Genes are given as human symbols even where the study used another organism, and not in the table's order.

Column: gkae1191_supplemental_file.pdf-5-28S
Genes (5): RPL27A RPL29 RPL3 RPL36A RPL8
